Paper: PMC6314966
Gene lists read by software from the paper's tables and supplementary files (Rummagene). Names were converted to human gene symbols, whatever the organism studied; row order is not kept.

Column: main.nxml--Locus
Caption: Of the 24 signals, after exclusion of FLG (**table 2**)  Gene variants with genome-wide significance for moderate-to-severe asthma, by chromosomeKIAA1109GATA3MUC5ACCD247IL1RL1D2HGDHTSLPWDR36C5orf56RAD50HLA-DQA1HLA-DQB1BACH2MIR5708IL33LOC101928272C11orf30RPS26STAT6RORASMAD3CLEC16AIKZF3ZNF652
Genes (21): BACH2, BLTP1, CD247, CLEC16A, D2HGDH, EMSY, GATA3, HLA-DQA1, HLA-DQB1, IKZF3, IL33, IL33R, MUC5AC, RAD50, RORA, RPS26, SMAD3, STAT6, TSLP, WDR36, ZNF652
